Paper: PMC6702229 (part 2 of 2)
Source: Rummagene, which extracts columns of genes from supplementary tables. Genes are given as human symbols even where the study used another organism, and not in the table's order.

Column: 41467_2019_11276_MOESM13_ESM.xlsx-S10_DEG_between_MOFA_LNET-Supplementary_Data_10_Differentially_expressed_genes_between_MOFA_LNET_clusters
Caption: a given group of samples, corresponding promoter methylation profiles (Fig. 5a and Supplementary Data **10**)  Supplementary Data 10
Genes (966): SYT10, SHISAL1, TREH, NR5A1, CALHM1, CDHR5, PROCR, CACNA2D3, PNMA3, RIMS1, CCDC88C, CCKBR, LRRC4C, HMGCLL1, HS3ST6, LRRTM4, CA2, CLNK, TMPRSS9, ZG16B, CRABP1, C2CD4A, POU2AF3, CCDC33, KIRREL3, GABRB1, ADAMTS18, ZP2, DCHS2, CNTNAP3, RNF183, SUSD4, HRH3, TRDN, F10, PCK1, HNF4A, PROM1, BRINP1, ADAM28, ELAVL2, PIK3C2G, IL22RA1, SLC44A3, SLC6A13, CRYM, HECW1, GRAMD1B, SLC45A3, KLK11, GLYATL1, FZD9, PAX4, KCNG1, PCDH11Y, PCDH8, SCN9A, BEND4, FAIM2, MC2R, PITX1, RHBDL3, SPDEF, HAO1, C2CD4C, TRPV3, GLYCTK, ZNF69, TFF1, ZIC4, KCNK10, ZNF679, TSPAN8, RASD2, HOXB8, PKIA, TMEM45B, GRM3, TMEM114, ALDH1A1, DACT2, TSPAN11, SLC2A7, MUC13, RET, GLYATL1B, TECRL, ASB4, PROKR2, CDO1, CRYBA2, HAND2, DLGAP2, FUT9, PMP2, CYP3A5, MUC3A, MKX, BRS3, CDH20, TMEFF2, ROR2, MINAR1, FEV, HSPB3, EGF, LRRN1, SMIM1, NBL1, MAB21L2, CBLN2, MAT1A, LHX9, LIPG, PCP4, PPP1R3C, DRP2, LPL, OR7A5, BASP1, PLD5, OPRD1, APOH, GRID2, G6PC1, PPY, RBBP8NL, REG4, TLDC2, BCAN, ZFP57, GLDC, TDRD1, SLC17A6, BMP3, NELL1, MC5R, RXFP4, TMEM200C, TLR5, OR51E1, NELL2, SLC26A6, ITPKA, C2orf72, COLEC10, TNR, ST8SIA5, HGFAC, ZP1, IL12A, NTS, CACNG3, SNTG2, SLC8A1, SV2B, KCNS2, SCGB2A1, SOX10, GLTPD2, BAIAP2L2, OR2W3, B3GNT3, PDE1B, DLK1, INPP5J, NPPC, CD9, SOX2, DBH, GABRA1, GLRA1, SLC5A7, KCND2, GHRH, GPR37, WDR86, GPBAR1, ETV1, AGR2, NEU4, ATP6V1B1, AFP, CRHR1, PEX5L, SEMA3D, CREG2, FOLR1, CDHR2, PCDH10, PDZK1, DCAF12L1, PCDH9, CA5A, CXCL16, TTLL6, CDH26, SALL3, RFX6, AKR1C1, SCGB1D2, NEFM, PLPPR5, GPRIN2, HOXB2, PLEKHG4B, CLTRN, CDH8, PTF1A, LINGO2, MYO18B, CDON, LPAR3, CCDC178, ANO4, NPTX1, OPN5, KCTD17, GMPR, FGFR4, SGK2, SLC18A3, HOPX, GPR50, CHRNA4, MACC1, PLEKHG5, FGF5, GPR26, LMO3, RBM46, FOXD3, NOS1, MCIDAS, GABBR2, FREM1, MGST1, GRIA1, RNASE4, TMEM132B, MLN, CLEC12B, IL40, AMPH, DIRAS2, CLEC2L, NEFH, GPR22, NRAP, CHGB, RNF186, NOS2, CIT, SHISA2, RPRM, SEC11C, HDC, KCNJ3, EPCIP, LRRC2, LUZP2, FAM167A, GLRA2, SLC4A8, KLK13, PLCH2, CDYL2, MBOAT4, OPRK1, RDH12, REG1A, RUNX1T1, CACNG7, SST, CYP3A7, CFC1, ZIC5, TNFRSF25, SYCE1, CLPS, ACKR3, KLHL34, C16orf54, TM4SF4, MME, TBX10, SEMA6A, HTR1D, NLRP11, CCNA1, BTBD17, RGS9, HNF1A, SMLR1, TM4SF5, GABRR1, BEST3, SOX11, GALNT17, ZNF804B, SLC32A1, TENM4, NXPH2, PLCL1, ZFHX4, GLI3, NRN1, BPIFA2, UGT2B17, GRB14, CST4, COL2A1, DPP4, OR7C1, SLC35D3, NTNG1, ZNF488, FAM178B, TRPM8, DKK4, SEC14L3, C6orf141, CLEC1B, MYO3B, SERPINA6, CMKLR2, C11orf87, SYT1, HPN, SLC2A12, FFAR4, BEGAIN, PRTN3, FIBCD1, SPOCK2, TEX15, DUOX2, GAL3ST1, PTH2R, C10orf71, SERPINA1, CHGA, EMILIN3, CER1, ARHGEF38, UNC5C, PAH, ZIC3, ADCYAP1, CLEC3A, GRIN2C, LHX2, ANG, ASGR1, ACMSD, DUSP9, SRL, NPR1, MAGEA1, DCC, MAGEA6, MTMR11, GPR12, FGB, NR0B2, ESPN, SLC6A15, SERPINA10, AUTS2, ALCAM, C2orf80, TTLL8, CALN1, SPINK2, DRGX, CNTNAP3B, DIRAS3, ACP7, KCNG3, IRS4, ERLN, GLRA3, ST8SIA2, SLC5A9, SLC6A5, WNT9A, ETV4, TMEM244, AKR1C3, MDGA2, PCDH15, MB, HMGCS2, C12orf42, SLC17A8, MT1G, KCNA6, CA6, DDX53, NLRP5, VIL1, TMEM196, TMEM86B, ASXL3, TGM3, TMEM215, CRISP3, MMD2, GAS2, KCNQ5, GRM8, CDH16, GABRG2, BANK1, TMEM132D, NDST4, GSDME, SCTR, LRRTM2, FFAR2, ID4, FSD1, GHSR, MT1H, TRPC5OS, TPPP2, UGT2B4, SPTSSB, TRH, PSD3, POTEC, GRIK1, KLRG2, MEIOB, LRP1B, KLHL14, HS6ST2, GFI1, PRKD1, CACNA1F, DEFB132, PWWP3B, LRAT, KRT40, FCRLA, CDH7, POU3F2, RAMP1, EPHA4, PRAME, HYAL1, SLC30A2, TENM3, SLC43A3, SLC26A9, LRRC4, ZNF750, LRIT2, TENM1, NECTIN4, JHY, NEUROD4, DACH2, PROC, SPATA31C2, A1CF, CDH12, TPH2, PCDH11X, IHH, IQCF3, CARTPT, ACSBG1, GAST, LYPD1, CCDC150, MYL7, LGI2, STEAP1B, JSRP1, SLC38A11, VWDE, ADGRG4, THSD7A, PROKR1, CHRNB4, TUNAR, APOA1, SLC4A10, MTTP, NDP, ALOX15B, OTP, GABRG3, LRRC55, KCNQ3, CARD10, OR13A1, LIX1, DRD2, GPR156, MAGEC2, CUX2, BRINP2, SLITRK1, ESPL1, PTCHD4, HEPACAM, KCNA1, ZMYND15, GJD2, IGFBP3, HABP2, LYPD6B, RALYL, TMEM200A, SSUH2, TRIM55, PHYHIPL, DIPK1C, SUSD5, RPRML, SSTR4, TRHDE, PHACTR3, CALCR, NKAIN2, GPER1, FZD2, CDK5R1, GLYATL3, LRTM2, ZNF536, OTOP3, SARDH, CDH18, CYP11B2, ATP6V1C2, C5, HS3ST3A1, HOXB3, FOXA3, ETV5, OLFM4, ARHGEF26, ADGRF3, ASCL1, GUCY2C, ZBTB7C, LEMD1, ABCC6, PTPRQ, COL23A1, PLP1, GRIK3, MMP3, SMCO3, SLC17A2, ST6GALNAC5, JAKMIP1, KLHL13, FAM47E-STBD1, CRLF1, GRHL2, ANKRD30B, TPBG, SLCO1A2, LRFN5, DCAF12L2, PRKCB, AGXT, GDPD2, ARSL, CMTM5, SOD3, PEG3, SORCS3, ITIH1, POPDC3, DHRS2, LHX3, C2CD4B, INSYN2B, PDZRN4, HTN1, SEZ6L, TMEM53, PPFIA4, DNASE2B, CRYGC, KCNE1, ENTPD5, HAP1, TMTC2, RBP4, CD200, SERPINB12, MIA2, CA9, AFM, ANGPTL3, TAL2, CAMKV, SERPINA7, TRIM58, MYOZ1, PLEKHG1, KRT7, RBP1, PRIMA1, FGF13, SRPK3, ABO, MMP10, AGRP, ADGRG6, CIROZ, LXN, LINGO3, GUCA2B, SERTM2, NLGN4X, MMP26, KCNK16, GPR19, ASB5, GDF10, TNFRSF11B, CNTNAP2, PRKCG, WNK4, GALNT9, ISX, GPR83, DISP3, BMP7, SLC12A8, C6orf58, AFF3, CFTR, TMED6, TBX19, FZD7, SHC4, MSMB, CFC1B, ALDH3B2, MTUS2, STK26, TEX47, NKAIN4, GRIN3A, RPE65, MYO1A, NTF3, KCNV1, UGT2B7, AKR1C4, EDN3, SCUBE2, OTOR, CCDC198, HTR5A, HSD17B2, PCDH17, CLVS2, IL36R, PPP1R1A, FBN3, CAPN8, CFAP61, SPATA13, PLA1A, MYOM3, LRRTM3, PLA2G4A, DUOXA2, GRP, MNX1, TDRD9, NCAN, RNF182, SPACA7, TMEM108, SERPINF2, STAC, CRB1, CACNA1E, TACR3, MLC1, SLC38A4, PTPRD, ADRA1B, BMPR1B, TUBB2B, NSG2, FAM163B, INSC, HEPACAM2, USH2A, BPIFA1, FAT3, SLITRK5, HOXB5, SDK2, SLC6A3, LFNG, TFAP2D, ANXA13, SCGB1D1, NPPA, ADH1A, KIF19, DPP10, PAEP, NPFFR1, OR4M2, TMEM74, NMUR2, ITPR3, SLC24A2, TSPAN12, OVGP1, CNGB1, WFDC5, DDC, CPB2, UGT2B11, GPR139, TRIM71, SLCO3A1, PMM1, ARC, ADH6, FAM131B, UGT2B10, SPMAP2, PRKCQ, CT45A1, KLHL1, F7, MC3R, CD8B2, PAM, IGSF11, CDH17, GP2, SCRG1, CDH9, COL22A1, INSL3, GADL1, DRC7, ABCB1, GAD2, RTL1, ZIC2, ZNF385B, AGTR1, PAX5, GREM1, ERBB4, HDAC9, HNF4G, ARPP21, CLRN3, RHBG, BSND, TMEM72, ROBO2, TAAR1, MAOA, MFSD2A, ABCC12, SYNGR4, MUCL1, CD44, MEP1A, JAG1, GMDS, CRYGD, ST6GAL1, CRTAC1, CALCA, VWA5B1, NR0B1, MYCL, SHD, EPS8L3, BCL2, MT1X, NXPH1, SBK2, KLK12, LYPD6, ISL1, MCF2, IGFBP1, STMN2, ENC1, ACSM3, POU4F1, PAGE5, PAX7, UGT2A3, HSD17B3, DLL3, CABP7, NKX2-1, NKX2-2, GATA2, THSD7B, NEFL, SPHKAP, ALB, H4C9, SNCAIP, GREB1, SMPDL3A, FOXD2, TBX1, DMRTA1, NECAB2, PKLR, PRSS1, ABCA12, SLITRK6, COL9A3, ULBP1, FABP7, GDF7, ELF5, PDE1C, SMOC1, KIF26B, LCN8, PPP1R3A, SYN3, IL23R, FCRLB, KCNT2, ANKRD34C, KRTAP5-5, CYP2C8, HGD, LRRTM1, TRPM5, ERP27, ADGRL3, FSCN2, EYA2, MYRF, GABRA3, MGAT4C, CNTN6, PHLDB2, KRT12, ENTPD2, GNA14, QRFPR, SERTM1, RELN, GCNT4, CEACAM20, FABP5, CDH19, NYAP2, DPYSL3, APOBEC2, NPW, CYP4F2, GLT1D1, RNASE13, NEUROD1, ATP2B3, PLGLB2, GPR62, MAGEA3, F5, GULP1, TCERG1L, PIRT, ACOT12, UGT3A2, SLC26A5, ANGPTL7, ITPRID1, SLC39A5, ROBO1, GFRA3, PRODH2, RGS8, SLC9C1, GC, NEURL3, PPP1R17, WFDC12, SCIN, RFX4, GRM5, ATP1A2, HPSE, SERPINA4, SH2D4A, HCAR1, TGFBR3, DGKB, ERICH3, NEB, DNAI1, DMP1, KCNJ12, SLC7A11, SCUBE3, PLA2G4D, C1orf87, SOWAHA, MCHR1, TTR, MAP3K15, ASGR2, STK32B, ZNF804A, LRRC53, PRLR, ANOS1, KRT9, PHOX2B, CPXM2, IAPP, NR1H4, CHL1, ASB15, SMIM45, ARHGAP8, FOXB1, HS3ST2, CEACAM1, MYBPHL, GPR6, SLIT1, SYNPR, DLGAP1, LMX1A, EPHB1, KIF12, GABRA2, CNTN1, IBSP, TXLNB, MYLK3, GHRHR, NXF2, DMRT2, FGD5, CDHR1, PBLD, CHRM5, UGT2B15, ITGB8, TVP23A, KLHDC8A, EGFR, MT1M, CPN1, TF
